Paper: PMC12839428
Source: Rummagene, which extracts columns of genes from supplementary tables. Genes are given as human symbols even where the study used another organism, and not in the table's order.

Column: biomimetics-11-00003.nxml-Table_A1-ID; biomimetics-11-00003.nxml-Table_6-Function
Genes (10): F12 F9 F11 F5 F10 ATP5PF F8 F7 F2 F3

Column: biomimetics-11-00003.nxml-Table_10-Datasets
Genes (8): ACKR2 MAB21L3 SMN1 EPO DIO2 KLK15 TBX1 ABCB6
